Gene lists read by software from the paper's tables and supplementary files (Rummagene). Names were converted to human gene symbols, whatever the organism studied; row order is not kept.

Genes (100): SKA1, CEP55, TENT5B, DKK1, XKRX, NEIL3, UBE2C, CCDC85A, LTF, LMOD1, NCKAP5, GLDN, ERCC6L, RIPOR3, MMP13, PTX3, TTK, SLC16A6, TNFRSF11B, SHCBP1, DRAXIN, TNFSF10, EXPH5, MGAM, CH25H, BMP2, F2RL1, KRTAP1-5, GABBR2, KRT34, CRACDL, KLRC1, FAM111B, PRSS35, MEST, ITGA2, PPL, COLEC12, KRT33B, C3AR1, MEGF10, LMCD1, CCN2, GJB2, PDK4, E2F8, CCIN, MCM10, CYFIP2, SSTR2, YPEL4, CPA4, DMD, RGS17, NCAPG, CDC45, CXCR4, CCR1, ABCG1, MYBL1, C2CD4A, PADI1, KIRREL3, PTGDR, THBS1, KRTAP1-1, RASGRP3, NTF3, WDR86, CDCA8, RANBP3L, TSPAN11, BEGAIN, DUSP4, VEGFA, SYTL5, ENTREP2, H3C8, TSPAN18, ADGRE2, MKI67, CITED1, KRTAP2-3, H3C14, ZNF367, C2CD4B, RASSF10, SPC25, KLRK1, CLEC2B, KRTAP1-4, SLC7A8, CNN1, RGS16, MMP11, ENTPD3, KRTAP2-2, KIF15, ANLN, ANKH
Column: 13287_2020_Article_1780.nxml--Gene_name
Caption: cytometry to identify MSCs and found that hMSCs were positive for CD73, CD90, and CD**1**  Differential expression of genes in AC-hMSCs and nonAC-hMSCs at two different time pointsFold changeC2CD4BSSTR2SLC16A6FAM65CWDR86GJB2CXCR4MMP13BMP2C2CD4ACLEC2BTNFSF10PRSS35MEGF10DUSP4TSPAN11DRAXINPDK4ANKHRGS16RANBP3LITGA2ADGRE2MMP11KLRK1BEGAINPPLABCG1CITED1SYTL5RGS17KIAA1211LGLDNEXPH5PTGDRCCR1RASSF10FAM189A1COLEC12KLRC1VEGFAXKRXRASGRP3ENTPD3YPEL4SLC7A8CH25HCYFIP2C3AR1F2RL1CPA4CNN1MESTKRT34DKK1LMCD1KRTAP2-3FAM46BMYBL1NEIL3KRTAP1-5SPC25THBS1PTX3TSPAN18KRTAP2-2MGAMANLNKIRREL3E2F8CEP55CTGFSKA1KRTAP1-1KRTAP1-4SHCBP1CDC45MKI67ERCC6LTNFRSF11BZNF367DMDCDCA8PADI1HIST2H3CTTKGABBR2FAM111BCCINKIF15NCKAP5NTF3UBE2CKRT33BMCM10LMOD1LTFHIST1H3GCCDC85ANCAPG

Paper: PMC7330937
